Paper: PMC12139132
Source: Rummagene, which extracts columns of genes from supplementary tables. Genes are given as human symbols even where the study used another organism, and not in the table's order.

Column: 12931_2025_3287_MOESM5_ESM.docx-0-Features
Genes (7): SERPINB4, SOX21, MAGEA4, KRT14, SPRR1A, SLC60A1, STEAP4
